Paper: PMC6431464
Gene lists read by software from the paper's tables and supplementary files (Rummagene). Names were converted to human gene symbols, whatever the organism studied; row order is not kept.

Column: MI2019-2514956.nxml--Gene
Caption: design and validation were performed according to MIQE quality criteria as described before [34] (**Table 1**)  RT-qPCR primer data for target genes as well as reference genes (PPIB, RPL22) used for normalization of gene expression. Primers were not modified and synthesized and purified by Eurofins MWG Operon LLC (Huntsville, AL, USA; High Purity Salt Free Purification HPSF®)PPIBRPL22COX-2IL6ALPLVEGFAP4HA1COL1A2FN1
Genes (9): ALPL, COL1A2, FN1, IL6, P4HA1, PPIB, PTGS2, RPL22, VEGFA
